Gene lists read by software from the paper's tables and supplementary files (Rummagene). Names were converted to human gene symbols, whatever the organism studied; row order is not kept.

Genes (265): H2AX KDM5C POR AKR1C3 PANX1 MDM2 RPL7 NOTCH2 CBS COPZ1 STYK1 SLC11A2 SCGB1D2 PCBP2 AHCY YME1L1 SLC39A7 DKK1 ACSL3 CP TF CCT3 GCH1 PCDHB14 H1-5 ADIPOR1 DHODH NOX4 ELAVL1 KAT5 ACSL5 ERBB2 DDB1 PLIN2 H1-10 ENO1 BAP1 ECH1 CHMP6 STOML2 HELLS FXR1 ATG7 COMMD10 CISD3 HMOX1 TGFB1 SQLE PROM2 IDH1 YAP1 CSRP2 CCL5 ZSCAN25 IL6 STK11 CUL4A PTEN LTF NEDD4 ALAS2 TLR4 TTBK2 YTHDF2 ACSL4 SIRT1 PCBP1 KRAS NKAP PRDX1 MAP1LC3B NR1H4 SAT1 ATM ATG5 PEBP1 ATG16L1 GSTZ1 SREBF1 XRCC6 STAT3 SCD METTL14 KEAP1 BACH1 NEDD4L DPP4 JAM3 YWHAE SLC3A2 STEAP3 SLC38A1 LASP1 ESR1 ZFP36 SMG9 PRNP RACK1 TP53 SLC39A14 COQ2 TMED8 NGLY1 GPX4 YTHDC2 YY1 LONP1 TRPV4 JUN SIRT3 TYRO3 PIR FTMT DCAF8 C19orf12 CTSB GPX3 TFAP2A PTGS2 GJA1 HMGCR BECN1 CEP290 CAV1 RPS3A TNF FBLN1 VDAC2 DECR1 ETV4 SLC40A1 GCLC H1-3 ACO1 SETDB1 ACSL1 YY2 ACADSB MEF2C GOT1 TNFAIP3 HLF NOX1 SOX2 WWTR1 FDFT1 RELA CYGB LAMP2 ABCC5 CA9 UBE2D3 PRKCB H2AC1 GABPB1 CYB5R1 NFKB1 RETREG1 AIFM2 CREB1 MGST1 FXN SPHK1 MAP1LC3C SAT2 FZD7 PDK4 LCN2 HAMP MDM4 CHMP5 ALOX5 CDC25A RBX1 CTH PRDX6 VDAC1 BMAL1 SKP2 HSPB1 NCOA4 KDM4A FBXW7 DLD CD82 PDSS2 DAZAP1 CISD1 FTH1 ACSL6 GCLM OTUB1 SLC1A5 PAQR3 FTL SQSTM1 ATF6 PHKG2 SIRT6 EMP1 PSEN1 EP300 HNRNPA1 PLA2G6 FOXC1 AKR1C2 ABCB6 GSK3B SOCS1 LPCAT3 NF2 ALOX15 AKR1C1 PRKAA1 RBMS1 H1-2 GPD2 GSS TXNRD1 SLC7A11 GGT1 SPARC NFE2L2 HDDC3 ABCB10 PARK7 SNAI2 SP1 FSCN1 STUB1 SLC39A8 BSG SLIRP NFE2L1 MYCN SESN2 ASAH2 IREB2 CUL4B ATF3 USP35 RHOT1 ADCY10 ITGB8 ATF4 PKM EFEMP1 HMGB1 IDH2 WDR76 SEMA5A VDAC3 MAP1LC3A H1-4 MAT2A H1-1 ERCC6 LIFR TIGAR ALKBH5 DDR2 TFRC KDM3B HCAR1 CYBB
Column: aging-15-204561-s002.xlsx-Sheet1-Supplementary_Table_1_The_gene_for_ferroptosis_in_GeneCards
Caption: In the Genecards database, 302 genes related to ferroptosis were obtained (**Supplementary Table 1**)

Paper: PMC10042693
